Source: Rummagene, which extracts columns of genes from supplementary tables. Genes are given as human symbols even where the study used another organism, and not in the table's order.

Genes (9): TBX21, HLA-G, IL10, HGF, IDO1, GATA3, RORA, PTGS2, GAPDH
Column: srep12777.pdf-1-Genes

Paper: PMC4531289
